Source: Rummagene, which extracts columns of genes from supplementary tables. Genes are given as human symbols even where the study used another organism, and not in the table's order.

Genes (23): ARVCF, CORO7, FOXP1, GOLGA8R, GOSR1, GRIPAP1, HIPK4, HSPA1A, HSPA6, HTR1A, KIR2DL1, LRRC8E, LRTOMT, NT5DC2, PCMTD1, PFKL, PIK3CA, PPP2R2B, SCN1A, SCUBE2, THAP8, TMEM191C, TP53
Column: 41374_2022_829_MOESM1_ESM.docx-1-HUGO_symbol
Caption: the matrix after the MSI run was simulated were carried out (see Supplementary Fig. **S1**)  Supplementary Figures and Tables

Genes (13): CLEC1B, GALNT17, GOLGA8R, LILRB3, MZT2A, NUMA1, RBM47, TIMCC, TP53, VIPAS39, VPS52, ZNF285, ZNF638
Column: 41374_2022_829_MOESM1_ESM.docx-2-HUGO_symbol
Caption: the matrix after the MSI run was simulated were carried out (see Supplementary Fig. **S1**)  Supplementary Figures and Tables

Genes (28): ATP2A3, CCDC183, CFAP46, CNTNAP3B, COA4, CST8, GABRE, GOLGA8R, IFI16, KCNT1, LSG1, MED24, MSH5, MUC4, NCAPG, NT5DC2, NUP188, OR10G9, PIDD1, PIGO, PRDM15, RARRES1, RPP25L, SLC25A41, TMEM191C, TP53, ZBTB20, ZBTB5
Column: 41374_2022_829_MOESM1_ESM.docx-3-HUGO_symbol
Caption: the matrix after the MSI run was simulated were carried out (see Supplementary Fig. **S1**)  Supplementary Figures and Tables

Paper: PMC9708593
